Paper: PMC4506402 (part 1 of 3)
Source: Rummagene, which extracts columns of genes from supplementary tables. Genes are given as human symbols even where the study used another organism, and not in the table's order.

Column: 13072_2014_359_MOESM7_ESM.xlsx-HCT116_WNT-Additional_File_7_WNT_target_gene_response_to_ICG-001_and_C646
Caption: and/or PANC1 cells and were significantly affected by treatment with ICG-001 or C646 (Figure **7**)  Additional file 7: WNT target gene response to ICG-001. (XLSX 44 KB)
Genes (17): POU5F1, KLF5, IRX3, BMP4, S100A4, FZD7, FOSL1, FGF9, MMP7, MSL1, SOX9, PLAUR, PTTG1, MYC, JUN, DKK1, AXIN2

Column: 13072_2014_359_MOESM7_ESM.xlsx-PANC1_WNT-Additional_File_7_WNT_target_gene_response_to_ICG-001_and_C646
Caption: and/or PANC1 cells and were significantly affected by treatment with ICG-001 or C646 (Figure **7**)  Additional file 7: WNT target gene response to ICG-001. (XLSX 44 KB)
Genes (20): JAG1, CCND2, BIRC5, EDN1, IRX3, CD44, L1CAM, MET, MYC, JUN, FOSL1, EGFR, CLDN1, CCND1, SOX9, CCN1, ID2, DKK1, S100A4, DLL1

Column: 13072_2014_359_MOESM9_ESM.xlsx-cluster1_IPA_core_txt-Additional_File_9_Gene_Ontology_analysis_of_siTCF7L2
Caption: identified in the set of genes affected upon reduction of TCF7L2 (see Additional file **9**)  Additional file 9: Gene ontology analysis of siRNA vs. drugs in PANC1. (XLSX 456 KB)
Genes (851): NES, NGDN, PLD1, ERGIC2, PLRG1, PCGF2, TMCO1, TRPC4AP, GNG11, SAFB, HSPA1L, MLEC, BCLAF1, MGAT4B, RRN3, DYNLL1, POLR1H, USP5, ARNT, GLP1R, BCL2L1, TTC38, TFAP4, TFRC, TIPIN, TMEM38B, MRPL9, GPAA1, NEK2, KPNA6, SHB, UBC, ASF1A, COIL, DTX1, IMPA2, DVL3, CCDC117, UCK1, RBM12, PTEN, PLK4, RPL39L, DNM1L, LYAR, SF3A2, MTA1, FOSL1, FOXO1, SDAD1, NCKAP1, RAB4A, PLCB3, AATF, CDCA7L, VPS72, TRIM5, COQ3, SLC39A6, ANTXR2, METAP2, CHMP5, HNRNPC, HACD1, TIAL1, NUDCD2, HSPBAP1, PSPC1, PSMC4, EEIG1, DNAJB6, CCDC43, DICER1, CCND1, THOC1, RARB, STX6, GOLPH3, CDK4, DCAF7, ATP6V1H, RAB6A, AK7, ILF2, ARHGEF11, ASPH, CENPT, PCBP2, CCDC9B, CTNNB1, ELOVL2, IRF4, NCAPG, SMARCD1, ING1, CPSF2, TSPYL1, AP2B1, MRPL45, SFPQ, FOXL2, SFXN1, SEC14L1, AGPAT4, BAG3, MYBL1, CHORDC1, SNRPB2, APOOL, AGTRAP, KAT2B, DENND4B, FOXD2, XBP1, AASDHPPT, MXI1, UCP2, CREBL2, GRPEL1, NOL7, ZNHIT6, MAP3K14, IGF2BP2, GIPC1, PGR, RMI2, CDC20, BCL9L, RPL39, CUL4A, CDK5RAP3, TGIF1, VCF1, S100A16, BUB1, MAP2K1, TRAPPC3, PCNA, EIF4E, MPHOSPH6, DCTN4, UTP15, ZUP1, CAB39, KIF2A, PPP2R1A, DHX16, MRPL1, GEMIN5, CHRAC1, PHAX, DDX23, HSD17B2, STARD7, DTL, UTP18, TOP2A, MRPL48, NEMP1, BHLHE40, NUDT21, NUP54, PRCP, PPP1R12A, AMOTL1, HNRNPA0, MORC3, NMD3, TRAF2, GTF2H4, STK17B, MAP2K3, PAX4, EHD4, ARCN1, MAX, IGF2BP3, SAV1, DRG1, FEN1, NUPR1, EIF4H, LARP4, TMEM214, LSM1, ZBED4, JMJD6, SLC39A10, LHFPL2, USP8, CDC27, ZC3H15, DAZAP2, YEATS4, KDELR3, MYC, VRK1, DDX10, GTF2F1, ANKRD1, INF2, MRPL58, AK9, PWP1, MAPKAPK5, DDX21, TJP1, SPI1, CETN3, ATF3, CHTF18, RBM15, DAXX, SAP30, DKK1, CYRIB, GRSF1, MT-ND2, COX11, CRY1, PSMD11, SLC71A2, MRPL47, KAT5, GTF3C2, HNRNPL, INTS5, RAB5C, SYDE1, RALY, CHEK1, ACTN4, VHL, ELOVL6, VEGFC, PIAS3, RACGAP1, NDC80, SERP1, MRPL50, PSMG2, RTN4IP1, RPL3L, RPS7, PIP4P2, NET1, PAK1IP1, SPZ1, ZNF622, TMX3, RNF182, SMARCA5, CHERP, SNRNP40, LIN9, LSM5, JUNB, PCDH20, TMEM50A, SPAG1, CCT4, UBN1, CBX4, TIMM9, RBM22, CCT5, ACTR3, FLVCR1, GNAQ, RAB35, TRAF7, TACC3, ZCCHC9, DMAP1, SLBP, NDN, CCAR1, NFE2L2, AAMP, MAPRE2, PHF19, UCKL1, NUP133, SPTBN1, RPS17, E2F3, SUMO2, TOMM70, CNTROB, PDE1C, UVRAG, KDM5B, ZNF91, SACM1L, FAM91A1, UBE2D3, TPI1, MRPL38, SNAI1, ERCC1, CLN6, NUP98, TSNAX, RPL22L1, RC3H2, CCNB1, RAC1, FURIN, RBMX2, MPDZ, ATXN3, PIGT, PPP4R1, BSDC1, PTGES3, EIF2B1, HDAC2, VCP, EWSR1, NOTCH1, CAP1, PLCD3, GFI1B, PM20D2, BFAR, DUS2, GLRX3, LARP4B, UBE2C, PSMA4, EP300, SORCS3, PARP1, TOLLIP, TRAPPC9, MRPL46, PLCD1, DEK, RAP2C, IMPA1, NRBF2, NUF2, CLINT1, PRPF38A, EFHD2, MRM1, C1QBP, PUM3, MYBL2, EPS8, TNFRSF21, MRPL2, SEZ6L2, MCM10, ANKRD40, VAMP3, ZCCHC8, NUP205, SLFN12, PCID2, FYTTD1, MDM2, PYCR2, FOXM1, CLTC, RBM24, TIMM23, CCNJL, VASP, NUP188, EFTUD2, TRIP12, CBLL1, POLR1E, DLAT, TLX1, SPC25, HNRNPAB, RPL6, HDAC4, POC5, EI24, PDE12, RPS27, NCAPG2, MED22, RRM2, MRPS30, MND1, CENPH, IER5, GNAI3, PLCB4, MYNN, DALRD3, KIF21A, LRRC47, SERTAD1, E2F2, ERCC6L, UBE2J1, SET, ARSK, C1orf198, BRD10, TMEM167A, CBFB, PRDM1, RRAS2, TLCD3A, PPP2R1B, WDR77, SEC23IP, TCF3, CYB5D1, SPRYD4, TXNRD1, RBFOX1, BRCA1, CDC42, DNAJC5, RPL26L1, HSP90AA1, TBC1D1, SUV39H1, TM4SF18, MPHOSPH10, GNPNAT1, STAT5B, URB2, C18orf32, SYNCRIP, PSMB1, BUB1B, CKAP5, THOC6, TXNL1, CLASP2, EPB41L2, SPTAN1, HCCS, ATP6V1D, DPY30, ARHGAP12, C18orf21, CLTA, RIC8A, KDELR2, NUFIP2, TCF7L1, OPA3, IKBKE, ZBTB5, TWF1, MTFR1, OSTC, ARHGAP26, S100A11, GIT1, PLD4, NAB1, HMGN5, MAD1L1, CCT8, UBP1, MFN2, SBDS, G3BP1, RPS4Y2, ASAP2, DDAH1, NUP85, POLR2B, PATJ, WASF2, B4GALT6, TFDP1, KDELR1, PSMA3, TCF7L2, NFX1, PA2G4, ABCB10, KIF15, IKZF1, DUSP14, LNX2, STK4, UTP11, LAPTM4A, PSMA5, PSMD9, SPRY2, RBL2, ARMC1, ARFGAP1, MAGI1, CD164, C6orf62, HDAC7, PABPN1, RNF214, SFT2D2, KIF3B, TPX2, PRCC, EHD1, CDK8, SEH1L, GCC1, DNAH8, HMGB2, YAP1, RNF187, MTMR4, PHC2, HSP90AB1, E2F5, PHF10, SLC25A32, CDKN2A, PITPNC1, ITGA6, SNRPD1, SLC38A1, FOLH1, MCFD2, RAB10, MYPN, BTBD10, IGBP1, MYOF, FEZ2, CENPF, YWHAB, ANP32B, GORASP1, DLG5, CEMIP2, TBX2, TBP, ARHGAP19, TP63, E2F6, TP53, TERF1, BLMH, APEX1, ROR1, PRP4K, RHOG, UBA7, BRD8, TFAM, CDH10, ARF4, E2F4, NKRF, C12orf43, KCNK5, CDC42BPB, CCNA2, YME1L1, NUP153, PRPF4, PSMD7, HNF4A, XIAP, LRSAM1, ONECUT1, ZBTB17, CAPZA2, TUBA1C, DDX6, RBM25, CDC25A, ID2, PDE6D, MRPL21, HSF2, AFG2B, BARD1, RPL5, TAF4, PKN3, ELOVL1, CDCA4, FOXN2, IQCB1, ARPP19, ARHGEF28, CEP55, TBL2, CWC22, MCL1, ERH, UBR4, CMPK1, RNF2, PTPA, DLG1, TXNDC9, PLPBP, CREB1, PPIL1, PPP2CB, MAPK6, CD2AP, RPL36AL, TTLL4, MCRIP1, ESPL1, CAV1, POLQ, MAP3K11, MTMR12, YWHAG, RB1, FLII, RPL37, HIF1AN, NDUFB6, RNF19B, GFI1, MPV17L, SWAP70, EPHA2, TTC32, ABCD1, ATAD2, COMMD9, SPRY4, PPP1CC, EED, CLOCK, SHLD2, TRAPPC14, ABCE1, PSMB3, ODF2, ZC3HAV1L, FASTKD5, SMS, PALS1, SLC26A2, PYM1, CTNNAL1, HOXA9, GTF2E1, TXNDC11, LRBA, TLNRD1, H2AX, ATF5, DNAJB1, ATP6V0D1, PPP1R7, UBE2N, RPRD1B, EXOSC4, MBNL1, DUSP12, RAD51, CHP1, UCHL5, SELENOT, ZNF585A, SPCS3, FXR1, KIFBP, WWTR1, RRM1, SENP6, CD68, HMGB3, VMA12, GMFB, RPS6KC1, KLHL4, UBTD1, FCGR2B, CYP51A1, PRKCA, NOP14, ITGB3BP, ITGB1, OGT, ADRM1, GALNT11, CHML, BPNT2, PIP4P1, HJURP, SAMD4B, COX7C, WARS2, RPL7L1, DIAPH1, RANBP1, E2F1, USP12, PLCL1, POLE3, MAZ, TBK1, CDC25B, TARDBP, TMEM70, CTR9, SLCO4A1, TK1, KRT20, LEMD3, ITPRID2, PML, KDM4C, PSME3, H1-10, ATAD1, ELAVL1, NT5E, PXN, SOX1, STX1A, TERF2IP, ENOPH1, IDE, YY1, GCLC, C3orf52, FOS, PRR13, FASTKD4, PAK4, PSMC5, GBF1, ATP6V1C1, E2F8, KCTD9, CDCA3, NOP58, IPO13, METTL5, PRKCI, NOC4L, TUBGCP3, COPZ1, PGAM1, ATP2A2, NFKBIA, PTTG1IP, PRKAR1A, RNF26, MAGOHB, RNF41, PDZD8, ARHGAP10, PSMC6, RBM42, JUN, TOB1, MSH2, DNAJC2, GLCCI1, AMOTL2, VAMP2, POLR1D, STX3, PKMYT1, LRRC59, PBRM1, MORF4L1, UBASH3B, MYCN, SPAG5, TSPAN15, CUZD1, WDR62, CA12, TOMM6, NFIL3, EBNA1BP2, LIN7C, GMNN, E2F7, EIF4G2, RNF138, ERG, ID1, ELK4, NLN, PRPF19, RRP9, LMNA, TOP1, COPS5, RHOV, NFYB, DCAF15, KIDINS220, MTDH, SMC3, SRP68, HIF1A, IFFO2, SNW1, RBL1, DHX15, SH3KBP1, UBE2T, PDHX, RPL41, MFSD1, SMARCC1, NCAPD3, ABCC1, EHBP1L1, SNX8, SHARPIN, DCUN1D5, PSMC2, PAICS, MAFF, SLC39A9, EID1, KTN1, MECOM, PLCH1, HSF1, RGS2, APP, GATA2, DDX24, RHBDD3, CTBP1, PLCH2, LSM2, IER3IP1, MPP1, MNAT1, ELL2, POLR1F, TUSC2, MRPS23, POLR2D, HAT1, MYOG, ESRRA, EMG1, MED7, ISY1

Column: 13072_2014_359_MOESM9_ESM.xlsx-cluster6_IPA_core_txt-Additional_File_9_Gene_Ontology_analysis_of_siTCF7L2
Caption: identified in the set of genes affected upon reduction of TCF7L2 (see Additional file **9**)  Additional file 9: Gene ontology analysis of siRNA vs. drugs in PANC1. (XLSX 456 KB)
Genes (780): IFFO2, CHST5, PCGF2, CHST2, AK1, SLC12A2, PTK7, SLC67A1, SPINT2, MRPS10, SEC23B, CD47, NIPSNAP1, CLU, HCST, SLC22A1, IRF9, ZFP90, TSKU, RNASET2, RBPMS2, PMM2, HOXA10, FKBP14, DLL3, IFT38, RUVBL1, CD1B, ZNF219, NXN, DOP1B, ZDHHC23, HSP90AA1, DCUN1D5, SMAD9, KCNA2, RYR1, NF1, POU4F3, TBCD, DEXI, TSTD1, CDR2L, CHST13, FBLN1, MVD, SYNRG, KIF24, FAM89B, CHST3, PARD6A, ACAA1, ADAM15, UBAP2L, LZTR1, KATNIP, TXNRD1, SLC25A10, HTRA1, LRP6, SNCA, HBQ1, PNMA3, CAPG, SCAMP1, GAL3ST2, ORMDL3, P4HA2, CHST15, ATP6V1E2, RNF167, TXNDC12, ZDHHC7, BECN1, NCKAP5, IKBKG, LNX1, SELENOW, OAF, B4GALT4, RBSN, WDR13, SGF29, PHACTR1, NFE2L2, GRIN3B, ZDHHC8, ATP8B2, PDE1B, GPX8, PRKN, NKX2-3, MUC1, GRIA2, ABRAXAS1, RABL2A, CRIP1, LARP6, CTC1, MAP3K6, PDE1A, FKBP5, XIAP, MAPKAPK3, CUTA, HNF4A, FOS, TIMM17B, NKD2, GIPC1, BAG3, JAG2, LCAT, CTSA, TMX4, PHGDH, P2RX4, HPS6, TCL1A, ITGB1BP1, AP3M2, MAP4K2, TSKS, PARD6G, TMBIM1, STUB1, BKGD, TSHZ3, MYL6B, CHRNA5, SMG5, ADIPOR2, FKBP11, BTG3, NAXE, WDCP, SLC12A9, CAMLG, ARMC7, HS6ST3, OPLAH, DISP1, MFGE8, GPT2, MDK, MTMR11, UBC, PITX1, RAB11FIP3, CCND1, CEP97, KDELR2, CCDC102A, CTNNB1, NEU1, TYRO3, RASD1, DUSP19, MBD1, SLC25A37, SF3B3, ZNF280C, TMED1, RORC, DBNDD1, TANK, SIPA1, GLDC, MYOD1, PCTP, MTHFR, RAPGEF1, PRPF38B, AHR, LCOR, RSAD2, INPPL1, TMEM44, DNAL4, RYK, RANBP6, TACC2, PIK3R2, HSD17B2, TIMM22, KIFAP3, CRIP2, CXCL1, PNMA2, MSH3, REG1B, SNX10, PACC1, CYP2C8, TRIM63, HRNR, ANKDD1A, FLVCR2, PRAME, MEGF6, SAT1, LPAR2, ATP6V1F, KDM5B, VSIG4, DCAKD, JMJD8, PSMC6, ZNF423, AACS, SPATA2L, DLG4, SDK1, FKBP10, USP49, SDAD1, B3GALNT1, F12, DOCK10, PLOD3, MORN4, MKNK2, ATP6V0A4, KDELR1, PFKFB4, LRFN3, MAP3K15, GPX2, HEATR3, XYLT1, LHPP, IQSEC1, ITGA5, AQP2, GM2A, H2AC14, NEURL2, ATP6V0A2, GAB3, CHRNA3, ITPR3, ZBED5, CMTM4, COL7A1, SOX14, RELA, XPNPEP1, PPM1F, NFKBIA, MGMT, ATP11C, TMEM248, RGMA, PTP4A3, SLC45A1, USP3, LRWD1, DDX60L, ISG15, DHODH, ACCS, SLC25A30, HOXA5, COBLL1, NEU3, ASRGL1, FAM177A1, RBM26, LPIN2, HMGN4, COIL, TMEM158, KAT2A, HSPA9, MANBAL, PCCB, ARHGAP11A, CYP2C18, ROGDI, FADS1, KDELR3, DKK1, RNF213, UFM1, NUPR1, SHLD2, PPP2R1A, IMPDH1, DLL4, SNAPC1, PSMB10, PTGR3, SOX8, STAT4, EIF2B4, GNS, SYT11, STAT6, PEMT, MZF1, CUL3, DNLZ, ATP10D, RASD2, SIRPA, RPRD2, ISYNA1, TRAPPC2, CYB5R2, ZNF652, IL10RB, TYSND1, SIGIRR, MLLT3, TUBB2B, PLCG2, TNFRSF14, TSPAN18, NUP88, ATF4, SGTB, SPSB3, HEATR6, CDCA2, PPP1CC, SUFU, ALDH3B1, RALGPS1, FLOT2, MAPK12, GSTCD, CLIC3, KRCC1, COL9A1, SSH1, FNBP1L, CAPN5, CAMKV, MYRIP, TIMM10B, GINM1, IL9, GLIPR2, WNK1, GPD1L, SUOX, CD99L2, MAT2B, RUSC1, MYC, PRMT8, ZNF428, GPR3, PLEKHG4, SNAPC2, KLF6, HSPB7, PTPA, MAN2C1, XYLT2, KMT2D, ARHGEF26, UBAC2, SLC39A8, APOC2, SEC61A2, PDZD4, PAXIP1, TASOR, TFB1M, RCOR2, ZFYVE21, CCL3L3, TSPAN17, NAT8, DYNC2I1, SLC29A4, SNAP23, HNRNPK, CREB3, CCDC24, FBXO17, SNN, CLIC2, SLC16A10, NIN, C9orf40, HES6, FBXO6, GLB1, LRRC28, HEXB, MPZL2, SFXN4, YIF1A, RSL24D1, LRRC56, VPS8, NDRG1, TPBG, GET4, EMILIN2, PRDM1, LHX4, COMMD5, CUL5, HLA-E, MOCOS, POU4F1, RABL2B, KCNQ2, PLOD1, CCDC124, CNNM3, MLLT6, UBE2G2, ZHX3, NAGK, NPW, DNAJC2, PPP1R16A, UFC1, HAT1, SPRING1, BEX3, HERPUD2, CAPN1, RNPEPL1, ATP8A1, TEX2, KLHL22, IQCK, CHST12, GCDH, CLIC4, EFEMP2, QPRT, ALDH4A1, MYLK3, RCHY1, CEP19, TMEM267, LRP2BP, FBLIM1, EFNA1, MAN2B2, CSPG4, ALDH9A1, CTSO, EVPL, SPATA2, C1orf216, ISL1, ALYREF, TGM3, APPBP2, SNX8, AMBP, SOX4, DISC1, CREBBP, CUEDC1, MGRN1, HS3ST3B1, PGGHG, ALDH1A2, ATP6V1G2, LAMP3, APOC1, MAP3K12, PTGDS, MBD2, PDLIM1, SULT1A1, SLC17A5, ATP1B1, LAMC3, JAM3, SOX2, MARCKS, SACS, HEXD, LRPAP1, LDAF1, NOTCH1, NRIP1, SECISBP2L, TRABD, RXYLT1, YY2, DNAJB12, DR1, PMM1, FLNC, LRBA, CACNG5, MAML1, ZDHHC9, CPOX, HS6ST1, SHISA5, NCOA3, EIF1B, FKBP2, ZNF467, SOX18, DDA1, LRRC58, CLOCK, MAP2K7, FAM174B, ZNF350, SULT1C4, DPF3, CCDC106, NCK2, IRX3, XRCC5, RHOQ, CCL18, GFOD2, SKP1, GADD45A, CEP290, IAH1, ARB2A, SERPINB1, EML3, ASB9, CDC6, GAMT, THRB, FGFR3, HEYL, TLCD5, PCCA, IFNGR1, KLHL9, SERPINI2, ABCA3, FN1, PRG4, ARFGAP1, CDC50A, H3C14, WDR54, MIA2, HIF1A, PAX3, CTSB, FBXO27, PALM, NCK1, SRF, PYCARD, CLDN12, MAN1B1, SLC1A4, RAB6B, ATP9A, TCTN1, ARPC4, STARD7, EBI3, CASK, TCIRG1, DUSP14, TRIAP1, PAX6, SYNJ2BP, TCF25, ACVR1B, SLC9A1, ACVR1C, POMGNT1, SNX27, AK9, ELAVL1, SEZ6L2, ATP11B, MOS, EXOC4, SACK1H, WDR27, DNASE2, ZNF473, KLHL2, MDM2, PJA2, TCEA3, ATP8B3, SAP30, SOX6, RBM38, HES4, TEAD2, PEX7, YWHAZ, TMED3, SUMO2, GSDME, BCAS4, KCTD15, PPP1CA, MICB, CLK2, ABCB10, ZNF160, POLRMT, DNAJA4, ITPKA, DYNLL1, ZBTB18, CHMP2A, TTC7A, FOXC1, NINJ1, PECR, ENDOD1, NLGN2, GALNS, CDC14A, AIG1, UBE2Q2, FAAP100, EZH2, H2AC1, ALDH3B2, EIF4G3, CEP192, MAN1A2, YBX2, FAAP24, LHX3, CXCR1, CINP, ADRA1B, MECP2, AK7, HS3ST4, TARBP2, PHLDB1, HS3ST5, GIMAP7, A2M, SPTLC1, RIMS3, SPSB1, EME1, A4GALT, XRCC6, MXRA5, PRNP, TMEM115, RING1, ID1, HES2, PLTP, EGFR, NR2F6, GOLGA7, YAP1, TMEM41A, HSP90AB1, GRB2, PLA2G6, STX10, TPD52, OASL, CELSR3, ZNF12, ATP9B, MTMR1, POU5F1, KCNA4, EVI5L, SLC2A6, SLC33A2, PCDHGC3, CREB3L4, WDR37, FNBP1, CNDP2, DKK3, STX2, SERPINA6, SAMD9, CTSZ, VPS37D, ZNF30, ZNF202, ALDH7A1, SERPINB6, KDM6A, TGFB1I1, UNG, ASCC2, PICK1, THY1, E2F8, EVL, KAT5, TGFBRAP1, TRIM6, OGA, GNB1, SLF1, ADA, ATXN1, APOE, KREMEN2, GJC1, PPM1M, HS6ST2, CX3CL1, ASAP3, TP53, MTMR4, RHOG, NCOR1, APOA1, ZBTB24, TSG101, EIF1AY, SPAG7, TTYH2, SLC66A3, MATN2, ADARB1, FZD9, H4C14, CKB, FANCM, PCOLCE2, GORASP1, GORAB, RHBDD1, AR, TFEB, ZNF318, E2F2, ASMTL, PRKDC, RASSF7, LMO7, TMEM268, BCAT2, TARBP1, SIK3, SGSM2, ETV5, RGS11, TAOK2, CACNB3, CLDN7, DPAGT1, MNT, CYB5R3, PAAF1, RTKN, CETN1, ATP6AP1, SERPINB4, IRAK2, FBXO25, DDB1, YEATS2, TTC19, KCNQ5, SPTLC2, MAP3K9, STAT1, APP, RND3, CLDN11, FHL5, LTA4H, NRGN, PLK1, ACP2

Column: 13072_2014_359_MOESM5_ESM.xlsx-HCT116_specific-Additional_File_5_Cell_type-specific_and_common_gene_expression_responses
Caption: or in PANC1 cells (P value <0.01) and which had a differential P value <0.0**5**  Additional file 5: Cell type-specific and common gene expression responses. (XLSX 578 KB)
Genes (193): SIDT2, PPP1R14C, OGDHL, SERPINA1, CCDC110, MARVELD3, KLK7, MYO3B, TC2N, SLPI, MAOB, DAPP1, ZBTB20, SLC27A2, SH2D3A, RUNDC3B, MTAP, FGF19, TJP3, KRT23, ZNF385A, SPINK2, CSAG2, SERPINB5, RAET1L, SLC39A4, CALCB, DPP4, GAS6, TMC5, CDH3, TRPV6, HS3ST1, MAGEB6B, SRI, ZDHHC11, PCDHB9, RDH5, TRIML2, SNTB1, CFAP70, DMRT1, PLEKHG6, TMEM154, MSI1, NR4A2, FCGBP, PLEKHA6, TMEM125, ST3GAL6, MPP7, GCNT3, SDR42E1, MRI1, PRSS2, ALPK1, RRP7A, MPZL2, MILR1, FGF9, TSC22D3, PTPN20, NMU, RAB38, DDX60L, MAGEB2, OR51B4, MYT1, DEF6, KLK3, OXSM, STAMBP, DNAJC12, ARK2C, UBE2G2, CNTNAP2, LHX2, CAPS2, ARC, WNT16, RAD1, HPCAL4, SESN3, BTC, MYB, PPFIA4, KLK6, PPP1R9A, CSF2RA, BSPRY, GOLT1A, BTBD6, MAN1A1, DMGDH, NBN, CRB3, DPYSL3, EPHA4, CEMIP, LYG1, CYP24A1, MAL2, KLK8, FAAH2, LPAR1, AKR1C3, SH3BGRL, STRIP2, COCH, CYP4F22, GDPD5, BMP4, SCD5, TACSTD2, ZBED2, DCLRE1C, RINL, CHST6, GPR161, PWWP3B, ESPN, BIK, PCSK9, IRX4, CATSPER1, EVA1A, ZCCHC12, FXYD6, SLC4A5, CPE, BBOF1, AP3M1, MYOM2, LAT2, RGS16, WWP2, ARHGDIB, PTPRM, PKIA, ANKRD11, MPL, CFAP298, ADGRG5, LYPD6, FUT3, CBLC, RAB25, UST, KCNMB4, PRKCZ, PTPRG, UBN1, DDIT4L, PLEKHA4, SH3GL3, SLC16A10, SKAP1, SLC18B1, BCL6, ALOX12B, CLN8, ESRP1, LIMCH1, PRSS3, ACSL5, PER1, KITLG, TSPAN7, YPEL3, HOXA9, ILDR1, PLA2G7, HBE1, VCAN, SLC44A3, RIOK3, LILRB1, REEP1, DMTN, BEST1, FOXA3, FOXD4L1, ODAD2, ARG2, CADM4, WDR72, KHDC1L, HYAL1, CYP4F11, FUT1, SMPDL3B, STARD4, CD164L2

Column: 13072_2014_359_MOESM5_ESM.xlsx-PANC1_specific-Additional_File_5_Cell_type-specific_and_common_gene_expression_responses
Caption: or in PANC1 cells (P value <0.01) and which had a differential P value <0.0**5**  Additional file 5: Cell type-specific and common gene expression responses. (XLSX 578 KB)
Genes (173): ICAM1, MAP7D2, COXFA4L3, NKX6-2, FOXF2, TCEA2, TCEAL1, DNAAF5, CIMAP1D, UPK1B, SSPN, ANPEP, ARL14, CAPN11, CDV3, THY1, PHC2, TUBB2B, ATP8B3, TRAF3IP2, TSHZ3, GSPT2, ROR1, DACT2, E2F6, DYRK1B, ATG9A, STAT5B, MPV17L, ACOT1, IGFBP4, DDX43, ADAMTSL4, LTB, CCND2, RAB32, SNRPN, ZNF682, TRPV2, PYCARD, PNMA3, TNFRSF1B, KCNH6, GAB2, SRGN, SLC47A1, CSF1, KIRREL1, TM6SF1, BRD8, STMN1, EDARADD, SPHK1, PDZD4, KRABD3, POTEF, MCMDC2, CCL5, TXNIP, PRTFDC1, CDK11B, ZNF529, MX1, AKT2, PCDH7, GATA5, ZNF93, TMSB4X, MGAT4B, PLAAT1, SLFN12, GBP4, SLC35F3, SLC38A10, ARHGEF11, NKAIN2, HTRA1, HSPA1L, RNF34, MYPN, CLDN1, PLAAT4, DMC1, INHBB, TM4SF1, APOE, ELOVL2, ZNF160, BGN, RAB23, ZNF260, TBX2, SFRP1, SENP6, PSMB8, LGALS8, ZNF573, SH3KBP1, SPN, IFIT3, BARX1, PATE2, HBQ1, TRIM6, KLHL4, CDC42, ADRA1B, NUDT11, ZNF681, RAPGEF1, HOXB2, LAYN, LEP, HSPA1A, CCDC74B, CBS, RFFL, CX3CL1, BCAT1, RGS11, RTN4, MAP3K4, DLL3, ITSN1, SOX21, NNT, FAM174B, RTL8B, QNG1, COL5A2, MXRA5, HMBS, WIPF1, PPP1R3F, SYCP2, PPM1E, ENG, VEGFC, GNG11, SCCPDH, BBIP1, OGDH, CEP15, EEIG1, EID3, SMIM29, ZNF365, OTUB1, MRPL39, FOXL2, UBR7, ANKRD1, HOXC11, CYB5R2, JAM3, KCNMA1, WDR90, ACOT7, CLDN11, MAP1B, FBXO27, HOMER2, SLC15A3, NRROS, PLAC8, QPRT, KIF1A, MT1M, HMX2, DKK3, BASP1, GRIN3B, EDN1
